Paper: PMC9121553 (part 2 of 6)
Gene lists read by software from the paper's tables and supplementary files (Rummagene). Names were converted to human gene symbols, whatever the organism studied; row order is not kept.

Column: 12993_2022_191_MOESM2_ESM.xlsx-DCX_POS-Workbook_2_DCX_positive_correlates
Caption: Wnt signaling, neurogenesis, and ID and to a lesser extent social behavior (Tables 1, **2**)  Additional file 2: Workbook S2. Gene Ontology analysis of DCX, COMT, and FMR1 hippocampal gene correlates
Genes (1214): AADAT, AATF, ABCF1, ACAT2, ACBD6, ACLY, ACTB, ACTG1, ACTR1A, ACTR5, ACVR1B, ACVR2A, ADNP, AFAP1, AFG2B, AKAP13, AKIRIN2, AKR1C1, AKT1, ALDH1L2, ALG9, ALKBH2, ALS2, AMMECR1L, AMOTL2, ANKMY2, ANKRD10, ANKRD50, AP3M1, APAF1, APEX1, ARFGAP3, ARID1A, ARID1B, ARID2, ARIH2, ARL10, ARL4C, ARL4D, ARL9, ARMC6, ARMCX1, ARMCX5, ARMCX6, ARMH3, ASB8, ASGR1, ASXL1, ASXL3, ATAD2B, ATAT1, ATF7IP, ATRIP, AUTS2, B3GNT5, B4GALT3, B4GALT5, BACH2, BAG6, BBS9, BCL10, BCL11A, BCL11B, BCL7A, BCL9, BCLAF3, BCOR, BCORL1, BEND3, BEND5, BIVM, BLVRA, BRAP, BRD1, BRD3, BRD8, BRD9, BRME1, BRPF1, BTF3, BYSL, BZW2, C17orf100, C9orf72, CABLES2, CACNG4, CADM1, CALR3, CAMSAP1, CAPN7, CAPRIN1, CARHSP1, CASC3, CASK, CASP2, CAVIN4, CBLB, CBX1, CBX8, CCDC112, CCDC14, CCDC50, CCDC90B, CCDC93, CCND2, CCNG2, CCNI, CCNJ, CCT3, CCT7, CCT8, CD101, CD276, CD2BP2, CDC42EP3, CDCA7, CDH2, CDIN1, CDK13, CDK19, CDKAL1, CDO1, CELF1, CELSR3, CENPF, CENPH, CENPV, CEP120, CEP170, CEP57, CEP78, CEP89, CERS6, CGGBP1, CHAMP1, CHCHD3, CHD8, CHMP7, CHTOP, CKAP5, CLASP1, CNOT1, CNOT10, CNOT2, CNOT6, CNOT8, CNPPD1, CNR1, COG3, COIL, COMMD2, COP1, CORO1C, COTL1, COX15, CPSF7, CRACD, CRK, CRMP1, CSE1L, CSGALNACT2, CSK, CSNK1E, CSNK1G1, CSNK2A1, CSRNP2, CSRP2, CTCF, CTR9, CTTNBP2NL, CXCR4, CYP2R1, CYTH2, DAAM1, DACT1, DBN1, DBR1, DCAF15, DCAF16, DCAF5, DCAF7, DCC, DCHS1, DCLRE1B, DCP1A, DCTN2, DCTN4, DCX, DDAH2, DDX17, DDX19B, DDX21, DDX23, DDX39A, DDX39B, DDX47, DDX5, DDX6, DEDD, DERL1, DFFB, DGUOK, DHPS, DHX15, DHX29, DHX35, DHX38, DHX57, DHX8, DHX9, DIAPH1, DIDO1, DLG5, DNAJC18, DNAJC9, DNMT1, DOCK7, DOK4, DONSON, DPEP1, DPP3, DPYSL2, DPYSL3, DPYSL5, DROSHA, DTD1, DTX4, DUSP12, DYM, DYNC1I2, DYNLT1, DYRK1A, DYRK2, EDC3, EDC4, EEF1A1, EEF1G, EEF2, EFNB2, EFTUD2, EHD1, EHMT1, EHMT2, EIF2AK3, EIF2B1, EIF2S3, EIF3D, EIF3F, EIF3H, EIF3L, EIF4A1, EIF4B, EIF4E2, EIF4EBP1, EIF4EBP2, EIF4G2, ELF2, ELOA, ELP1, ELP2, EML1, ENOX1, ENTR1, EOMES, EPC1, EPC2, EPHA3, EPHB1, EPHB2, EPM2AIP1, EPRS1, ERCC4, ERCC5, ESS2, EVC, EXOC2, EXOC4, EXOSC10, EXOSC2, EXT2, EZH2, F2R, FAM107B, FAM110A, FAM110B, FAM117B, FAM131B, FAM161A, FAM161B, FAM171A2, FAM32A, FAM76B, FAM89B, FANCE, FANCG, FAT4, FBL, FBN3, FBXO30, FBXO38, FBXW8, FDXACB1, FER, FGD1, FGFBP3, FLVCR1, FNBP1L, FOXG1, FOXJ2, FOXN4, FRMD3, FRMD4A, FRMD4B, FTSJ1, FTSJ3, FUBP1, FUS, FUT4, FXR2, FZD7, G6PD, GART, GAS2L3, GATAD2B, GCNT2, GDAP1L1, GEMIN4, GEMIN5, GFOD2, GFPT1, GJC1, GLE1, GLRA2, GMEB1, GMIP, GNAI3, GNB1, GNE, GNG2, GPATCH1, GPC2, GPN1, GPR161, GPR173, GPSM1, GRIP1, GRM2, GRPEL2, GSPT1, GSTA4, GTF2IRD1, GTF3C2, GTF3C4, GTPBP1, HARS2, HAS3, HAUS3, HCN3, HDAC2, HDIP1, HDX, HEATR5B, HECTD3, HMG20A, HMGB3, HMGN4, HMGXB4, HNRNPA0, HNRNPAB, HNRNPH1, HNRNPR, HNRNPUL1, HP1BP3, HSDL1, HSF2, HUNK, ID1, IDH1, IER5, IFT52, IGBP1, IGDCC3, IGFBPL1, IGLON5, IGSF3, IGSF9, IL17RD, ILF2, ILF3, ILKAP, INA, ING4, INSM1, INTS10, INTS12, INTS15, INTS4, INTS7, INTS9, IP6K2, IQGAP2, IREB2, IRF2BPL, IRGQ, ISLR2, IVNS1ABP, JMJD6, JPT1, JRK, JUP, KARS1, KAT6A, KAT6B, KBTBD2, KBTBD4, KCNH8, KCNRG, KCTD15, KCTD7, KDM1A, KDM2B, KDM4A, KDM4B, KDM5B, KDM6B, KHDC4, KHDRBS1, KIAA0408, KIAA1328, KIAA1549, KIDINS220, KIF26A, KLF11, KLF12, KLF7, KLF8, KLHL23, KLHL25, KLHL35, KLHL7, KLHL9, L3MBTL3, LASP1, LATS1, LBH, LCMT2, LCTL, LDAF1, LDB1, LEMD1, LEO1, LIG1, LIPG, LMAN2L, LMBR1L, LMNB1, LONRF1, LPAR2, LPCAT1, LRCH1, LRCH2, LRIG2, LRP8, LRRC20, LRRC28, LRRC3, LRRC47, LRRC49, LRRC55, LSM14B, LSS, LYSMD1, LZIC, MACO1, MACROH2A2, MAD2L2, MAGED2, MAP4K5, MAPK6, MAPK7, MAPK8, MAPRE1, MARCKS, MARCKSL1, MARK1, MARK3, MB21D2, MBTD1, MCM6, MCM7, MCMBP, MCPH1, MED1, MED17, MED19, MED26, MED30, MEIS2, MEN1, METAP2, METTL2A, MEX3A, MEX3B, MEX3C, MFAP3, MICAL1, MIDN, MIOS, MKRN1, MLH3, MLLT11, MLLT3, MMAA, MMP11, MMP15, MN1, MORC2, MPP3, MPZL1, MRPS16, MSL1, MSL2, MTA2, MTHFD1L, MTMR3, MTMR4, MTRFR, MTSS1, MYCN, N4BP1, N4BP2, NAA40, NACA2, NARS2, NBAS, NBPF1, NCAM1, NCBP1, NCBP2, NCK2, NCKAP5, NCOA3, NCOA5, NEDD4L, NEK1, NEO1, NETO2, NEUROD2, NEXMIF, NFIA, NFIB, NFIL3, NFIX, NFRKB, NFX1, NFXL1, NFYA, NFYC, NGFR, NHLH1, NKAIN1, NKAPD1, NKIRAS2, NLN, NME6, NMT2, NNAT, NOL11, NONO, NOP2, NRF1, NSD2, NSD3, NSFL1C, NSG1, NT5C2, NT5DC2, NTAQ1, NUDT10, NUDT11, NUP153, NUP155, NUP160, NUP188, NUP205, NUP62, NUP85, NUP88, NUP93, NUSAP1, NVL, OBI1, OCIAD2, ODC1, OGFOD1, OGT, OPHN1, OSBPL11, OSGEPL1, OXSR1, PA2G4, PABPC1, PABPC3, PAFAH1B3, PAG1, PAK2, PALB2, PANX1, PAPOLG, PARP16, PATZ1, PAXIP1, PBRM1, PBX1, PCBP2, PCDHB12, PCDHB14, PCDHB2, PCDHB8, PCDHB9, PCF11, PCGF2, PCGF3, PCMTD2, PDCD11, PDCL, PDE7A, PDE9A, PDIK1L, PGBD1, PGBD3, PGD, PHC1, PHF13, PHF2, PHF20, PHF21A, PHF21B, PIK3C2B, PIK3R3, PJA1, PKNOX1, PLEKHG2, PLXNA2, PNPLA3, POC5, POGK, POGZ, POLB, POLG2, POLR1A, POLR1B, POLR1E, POLR2B, POLR2D, POLR3A, POLR3B, POLR3C, POLR3D, POP1, PPIP5K2, PPM1G, PPP1R18, PPP2R3A, PPP2R5E, PPP4R1, PPRC1, PRCC, PRDM10, PRKAB2, PRKAR2A, PRKX, PRMT1, PRMT7, PROKR2, PRPF6, PRPSAP2, PRR14L, PRR19, PRR3, PRRC1, PSMB7, PSMC1, PSMD11, PSMD13, PSMD3, PSME3IP1, PSMG4, PSPC1, PTBP2, PTOV1, PTPN9, PTPRS, PTX3, PUS7L, PWP1, PYGO1, QRICH1, RAB2B, RAB33A, RAB35, RAD1, RAD18, RAE1, RAF1, RALGAPA2, RALGPS1, RARS2, RASA1, RBFA, RBFOX2, RBM12, RBM14-RBM4, RBM15B, RBM3, RBM4, RBM45, RBM4B, RBM8A, RBMX, RBMXL1, RC3H2, RCBTB2, RCOR1, REC8, REEP1, REPS1, REV1, REXO4, RFC2, RFX7, RINT1, RIOK1, RIOX1, RNASEH2A, RNF122, RNF144A, RNF145, RNF19B, RNF20, RNF24, RNF34, RNF38, RNF40, RNGTT, RPIA, RPL10, RPL22, RPL37, RPL4, RPL5, RPRD2, RPS11, RPS4X, RPS8, RPUSD4, RRM1, RRN3, RRP1B, RSPRY1, RTF1, RTL6, RUFY2, RUNX1T1, RUSC1, RUVBL1, SAAL1, SAFB, SAP130, SART3, SBK1, SCAF8, SCML2, SCRT2, SCUBE1, SDHAF2, SEC16A, SEC24C, SECISBP2, SEL1L3, SEMA3A, SEMA3C, SEMA4C, SENP1, SENP3, SENP7, SEPTIN11, SESTD1, SETBP1, SETDB1, SEZ6, SF1, SF3A2, SF3B3, SF3B4, SFMBT1, SFPQ, SH3PXD2B, SHB, SHF, SIAH1, SIN3A, SIRT1, SLA, SLAIN2, SLC37A3, SLC39A6, SLC44A5, SLC7A6, SLC7A6OS, SLCO5A1, SMAD1, SMAD2, SMAD4, SMARCA4, SMARCAD1, SMARCB1, SMARCD1, SMC3, SMG8, SMTNL1, SNCAIP, SNIP1, SNRPE, SNX12, SNX29, SNX7, SOX11, SOX12, SOX4, SP4, SPATS2, SPECC1L, SPPL3, SPSB4, SQLE, SRC, SRGAP1, SRGAP2, SRP72, SRR, SRRM4, SRRM5, SS18L1, SSH2, SSRP1, ST6GAL2, ST7, ST8SIA2, ST8SIA4, STAG1, STAU1, STK38, STMN1, STRADA, STX2, STX6, SUFU, SUPT16H, SUPV3L1, SWT1, SYNRG, TAF1A, TAF2, TAF5L, TBC1D14, TBCCD1, TBP, TBR1, TCEANC, TCF19, TCF4, TCP1, TDG, TDRD3, TENT4A, TERF2, TEX10, TFAP2C, TGFBRAP1, TGS1, THBS1, THG1L, THRAP3, THUMPD3, TIA1, TIAM2, TIGD1, TIGD3, TIGD7, TINF2, TLK2, TMEM131L, TMEM169, TMEM213, TMEM81, TMSB15A, TMSB15B, TMTC4, TNKS, TNPO3, TOE1, TOP2A, TOP2B, TOP3A, TOP6BL, TOPBP1, TOPORS, TOX3, TP53I11, TRA2A, TRA2B, TRAFD1, TRIM13, TRIM16, TRIM24, TRIM26, TRIM27, TRIM28, TRIP13, TRIP4, TRNAU1AP, TRPC4AP, TSG101, TSPAN18, TSPAN2, TSR1, TSSK2, TSTD2, TTC27, TTC28, TTI1, TTI2, TTLL1, TTLL12, TUBA1A, TUBA1C, TUBB, TUBB2B, TUBB3, TUBGCP2, TUBGCP4, TUFT1, TUT4, TXNRD1, U2AF2, U2SURP, UBA1, UBE2I, UBE2L6, UBFD1, UBIAD1, UBQLN4, UBR5, UBTD2, UBTF, UBXN2B, UBXN7, UGGT1, UHRF2, UIMC1, ULBP3, USF1, USP10, USP13, USP22, USP3, USP42, USP49, USPL1, UTP14A, UTP25, UTP6, VANGL2, VARS1, VASH1, VASH2, VAT1, VAV2, VCAN, VCF1, VCP, VEZF1, VMA12, VOPP1, VPS16, VPS37B, VPS37D, VPS72, WDR20, WDR3, WDR33, WDR46, WDR48, WDR5, WDR70, WDR82, WNK3, WTAP, XKR7, XPO5, XPR1, XRCC5, XRN2, YBX1, YPEL1, YTHDC1, YTHDF2, YWHAQ, ZBED4, ZBED5, ZBTB12, ZBTB2, ZBTB24, ZBTB34, ZBTB35, ZBTB49, ZBTB5, ZBTB6, ZBTB8A, ZBTB8B, ZC3H6, ZC3HC1, ZC4H2, ZCCHC14, ZCCHC8, ZEB2, ZFAT, ZFP14, ZFP28, ZFP30, ZFP37, ZFP62, ZFP64, ZFP82, ZFP90, ZFTA, ZFYVE1, ZIK1, ZKSCAN2, ZKSCAN3, ZKSCAN4, ZKSCAN5, ZMIZ1, ZNF10, ZNF124, ZNF132, ZNF134, ZNF136, ZNF14, ZNF140, ZNF157, ZNF16, ZNF17, ZNF182, ZNF195, ZNF197, ZNF2, ZNF202, ZNF211, ZNF230, ZNF232, ZNF239, ZNF248, ZNF250, ZNF251, ZNF253, ZNF256, ZNF263, ZNF264, ZNF266, ZNF28, ZNF280C, ZNF280D, ZNF282, ZNF284, ZNF285, ZNF286A, ZNF292, ZNF3, ZNF30, ZNF300, ZNF304, ZNF311, ZNF317, ZNF319, ZNF320, ZNF333, ZNF334, ZNF33A, ZNF33B, ZNF34, ZNF345, ZNF346, ZNF35, ZNF350, ZNF354A, ZNF354B, ZNF354C, ZNF398, ZNF416, ZNF419, ZNF430, ZNF436, ZNF439, ZNF445, ZNF45, ZNF454, ZNF461, ZNF462, ZNF468, ZNF48, ZNF480, ZNF485, ZNF486, ZNF490, ZNF491, ZNF496, ZNF501, ZNF502, ZNF506, ZNF510, ZNF512, ZNF518B, ZNF525, ZNF526, ZNF527, ZNF530, ZNF532, ZNF543, ZNF548, ZNF549, ZNF550, ZNF551, ZNF555, ZNF558, ZNF559, ZNF561, ZNF562, ZNF568, ZNF573, ZNF574, ZNF578, ZNF583, ZNF586, ZNF589, ZNF599, ZNF605, ZNF606, ZNF607, ZNF608, ZNF609, ZNF611, ZNF616, ZNF620, ZNF623, ZNF624, ZNF627, ZNF630, ZNF639, ZNF641, ZNF669, ZNF670, ZNF671, ZNF674, ZNF677, ZNF682, ZNF689, ZNF697, ZNF699, ZNF7, ZNF700, ZNF704, ZNF709, ZNF71, ZNF711, ZNF714, ZNF737, ZNF74, ZNF746, ZNF749, ZNF75D, ZNF761, ZNF764, ZNF765, ZNF766, ZNF772, ZNF776, ZNF786, ZNF79, ZNF791, ZNF792, ZNF8, ZNF821, ZNF835, ZNF836, ZNF84, ZNF845, ZNF879, ZNF93, ZNRF1, ZRANB1, ZSCAN12, ZSCAN16, ZSCAN2, ZSCAN21, ZSWIM4, ZSWIM5, ZSWIM6, ZWILCH, ZXDA, ZXDB, ZXDC, ZZZ3

Column: 12993_2022_191_MOESM2_ESM.xlsx-DCX_NEG-Workbook_2_DCX_negative_correlates
Caption: Wnt signaling, neurogenesis, and ID and to a lesser extent social behavior (Tables 1, **2**)  Additional file 2: Workbook S2. Gene Ontology analysis of DCX, COMT, and FMR1 hippocampal gene correlates
Genes (874): ABCA7, ABCB1, ABCC12, ABCG2, ABCG5, ABO, ABTB1, ABTB3, ACOT11, ACOT6, ACOX2, ACSBG1, ACSL6, ACSM4, ACYP2, ADAD2, ADAMTS4, ADCY2, ADD3, ADH1B, ADORA2B, ADRA1B, ADRA1D, ADRB3, AFAP1L2, AGBL4, AGFG2, AGMAT, AHCYL1, AHCYL2, AHNAK, AIFM3, AK4, AKR7A3, AKTIP, ALAD, ALDH1A1, ALDH2, ALDH3A1, ALDH3B1, ALDH4A1, ALDH5A1, ALDH6A1, ALDOA, ALDOC, ALKBH6, ALOX15, ALOX5, AMPD3, ANGPT4, ANKRD29, ANKRD33B, ANKRD34C, ANKRD35, ANO3, ANXA11, ANXA4, ANXA6, ANXA7, AOPEP, APOD, APOL1, APOL2, APOL3, APOL5, APOL6, AQP1, AQP3, AQP6, ARC, ARHGAP10, ARHGAP26, ARHGAP6, ARHGEF37, ARL1, ARLN, ARRDC2, ARSG, ART3, ASPA, ASPDH, ASPNAT, ATF7IP2, ATP10A, ATP6V0A4, ATP6V1E1, ATPAF1, AVPI1, AZGP1, B2M, B3GNT7, B4GALNT2, B4GALT6, BAIAP2, BANK1, BATF2, BBLN, BCAM, BCAP31, BCAS1, BCL2L2, BCL6, BCL7B, BDH1, BDKRB1, BFSP1, BHLHE40, BHLHE41, BLNK, BMP8A, BMP8B, BSPRY, BST2, BTBD16, BTC, BTN3A3, C10orf90, C12orf60, C14orf180, C16orf46, C1QL1, C1QTNF1, C1QTNF5, C1QTNF7, C1QTNF9B, C1S, C1orf115, C2CD4A, C4orf36, C7, CA11, CA13, CA2, CA4, CA6, CA7, CABLES1, CABP1, CABP7, CACNA1F, CACNA1S, CALHM1, CALHM4, CALML3, CAMKMT, CAPN3, CAPS2, CARD11, CARD16, CARNS1, CASQ2, CAST, CATSPERT, CBR1, CBX6, CBX7, CCDC159, CCDC28A, CCDC68, CCDC69, CCDC85B, CCDC9B, CCL19, CCL26, CCL5, CCM2, CCNI2, CCNP, CD163, CD163L1, CD200R1, CD209, CD22, CD244, CD302, CD33, CD3D, CD3E, CD4, CD5, CD52, CD59, CD7, CD74, CD9, CD99L2, CDC14B, CDH19, CDK18, CEBPA, CEBPB, CENPS-CORT, CFB, CFHR3, CGNL1, CHAD, CHADL, CHCHD10, CHI3L1, CHI3L2, CHIC1, CHN1, CHRNA2, CHRNB3, CIB4, CIITA, CIT, CITED1, CKMT1A, CKMT2, CLCA4, CLDN1, CLDN10, CLDN11, CLDN16, CLDN9, CLEC19A, CLEC2B, CLEC4G, CLEC9A, CLIC6, CLIP4, CLMB, CLMN, CLRN3, CLU, CMTM4, CMTM5, CMTM8, CMYA5, CNDP1, CNN1, CNP, CNTNAP1, COBLL1, COL14A1, COL17A1, COL23A1, COL4A3, COL5A3, COL8A2, COPS7A, COPZ2, CORO6, CORT, COX4I2, COX5B, COX7A1, CP, CPEB1, CPLX1, CPLX3, CPM, CPNE9, CREB3L3, CRELD1, CREM, CRH, CRY2, CSN2, CSRP1, CT45A5, CTBS, CTSA, CTSB, CTSD, CTSO, CTSS, CX3CL1, CXCL10, CYB5R1, CYBRD1, CYGB, CYP17A1, CYP27A1, CYP2J2, CYP2S1, CYP46A1, CYP4F11, CYP4V2, CYS1, DACT3, DAND5, DAPL1, DBNDD2, DBP, DDIT3, DDN, DDX53, DEFB1, DEMA1, DEPTOR, DES, DEXI, DGCR6, DGKB, DGKZ, DGLUCY, DHRS11, DIO2, DLC1, DMGDH, DMKN, DNAH17, DNAJC5G, DOCK10, DOK2, DOK7, DRAM1, DSC1, DTNA, DUSP3, DUSP6, DZIP1, EAF2, ECHS1, EDN3, EEIG1, EFEMP1, EFR3A, EGR3, EGR4, EHD3, ELL2, ELOVL1, ELOVL7, EMB, EMCN, EML2, ENDOD1, ENDOU, ENPEP, ENPP2, ENPP5, ENPP6, EPAS1, EPB41L2, EPB41L4B, EPDR1, EPHX1, EPHX2, EPHX4, EPM2A, ERBB3, ERMN, ERMP1, ESPNL, ESR1, ETFDH, ETS2, ETV7, EVI2A, EVI2B, EVPL, EXTL1, EYA4, F11, F13A1, FA2H, FABP4, FABP6, FADS6, FAM120A, FAM151A, FAM153A, FAM162A, FAM174A, FAM178B, FAM47E, FAM78A, FBP1, FBP2, FBXL16, FBXO2, FBXO40, FBXW4, FCRL1, FCRL2, FDX2, FERMT1, FGF1, FGL2, FHIT, FHL2, FHL5, FHOD1, FKBP2, FKBP8, FMN1, FMO2, FOLR1, FOXO4, FXYD1, FXYD3, GABARAPL1, GABRA4, GABRD, GAL, GAL3ST1, GBP1, GBP2, GBP3, GBP4, GCAT, GCC2, GCH1, GCLC, GDF10, GFRA4, GGT5, GGTA1, GHITM, GHR, GIMAP2, GIMAP7, GJB1, GJB6, GJC2, GLB1L3, GLDN, GLP2R, GLRA1, GLUD1, GLUD2, GLUL, GM2A, GNA14, GNA15, GNG13, GNG7, GNPTG, GOLT1A, GP5, GPC5, GPIHBP1, GPR143, GPR158, GPR3, GPR37L1, GPR62, GPRC5B, GPT, GRAMD2A, GRAMD2B, GRB7, GREB1, GRIA4, GRIN2C, GRPR, GSDMA, GSDMC, GSG1L, GSN, GSTA3, GSTO1, GUK1, GYG1, GZMB, GZMH, H2AC6, H4C8, HABP4, HADHB, HAP1, HAPLN2, HDAC11, HDDC2, HERPUD1, HEXIM1, HHATL, HIBADH, HIGD1A, HIGD1B, HIPK4, HLA-B, HLA-C, HLA-DMB, HLA-DPA1, HLA-DRA, HLA-E, HLA-F, HLF, HNF4A, HOXD1, HPN, HRC, HRCT1, HRH3, HS1BP3, HS3ST3B1, HSD17B3, HSD17B6, HSPB7, HTATIP2, HTR1F, HYAL1, IBSP, ICAM3, ICAM5, ICOSLG, ID1, IDH3A, IFI27, IFI6, IFIT1, IFIT2, IFIT3, IFITM1, IFITM10, IFITM2, IFITM3, IGFBP7, IGFN1, IGIP, IGLL5, IGSF23, IKBKE, IKZF3, IL12RB1, IL15RA, IL17D, IL18R1, IL1R1, IL1RAP, IL2RA, IL2RB, IL6ST, ILRUN, IMPG1, INMT, INPP4B, INPP5A, IP6K3, IPCEF1, IQCK, IQSEC1, IRAG1, IRAG2, ISCU, ISG15, ISM1, ITGB7, ITK, ITM2B, ITM2C, ITPK1, ITPKA, ITSN2, JCAD, JDP2, JMJD8, JPH2, KANK1, KATNAL2, KAZALD1, KAZN, KIAA0040, KIAA1217, KIAA1671, KIF1C, KISS1R, KL, KLF16, KLF9, KLK4, KLK5, KLK6, KLK7, KLKB1, KLRB1, KLRC3, KLRD1, KLRK1, KNG1, KREMEN2, KRT17, KRT5, KRT86, KY, KYNU, LAMP2, LAYN, LCN1, LCNL1, LDB3, LDHD, LDLRAP1, LGALS3BP, LGI2, LGI3, LGI4, LGR5, LHFPL1, LHFPL6, LILRB5, LIMS2, LINGO3, LIPH, LMAN1L, LMBRD1, LMCD1, LMOD1, LMOD3, LMTK1, LONRF3, LPAR1, LPAR3, LRMDA, LRP11, LRPAP1, LRRC15, LRRC38, LRRC8C, LRRK1, LRTM1, LST1, LTBP2, LY6K, LY75, LY75-CD302, LY96, LYLDT1, LYNX1, LYPD5, LYVE1, LZTR1, MAG, MAGIX, MAL, MAN1C1, MAP2K1, MAP3K5, MAP7, MAPK3, MAPK4, MARCO, MB, MBNL2, MBP, MCHR1, MED29, MEGF11, MERTK, MFAP3L, MFAP5, MFRP, MGLL, MGP, MKX, MLPH, MLXIPL, MMP3, MOBP, MOCS1, MOG, MR1, MRO, MRPL2, MRPL28, MRPL34, MS4A14, MS4A15, MS4A4A, MS4A6A, MSC, MSRB3, MT1A, MT1E, MT1F, MT1H, MT1M, MTLN, MTMR10, MVP, MX1, MXRA7, MYBPC1, MYH11, MYH13, MYH14, MYH7B, MYL3, MYL9, MYLK, MYLK4, MYO7A, MYOM1, MYPN, MYPOP, MYRIP, NACC2, NCEH1, NCOR2, NDUFA7, NDUFB5, NDUFS3, NDUFV3, NEBL, NECAB2, NECAB3, NEFH, NEIL2, NENF, NET1, NEU4, NFE2L1, NFKBIB, NHERF2, NINJ2, NIPAL2, NIPAL3, NIPAL4, NKG7, NKX3-1, NKX6-2, NPAS4, NPC2, NPHS1, NPL, NPPC, NPY2R, NQO1, NR0B1, NRAP, NT5E, NTPCR, NTRK1, NTSR2, NUDT16, NUDT18, NUDT22, NUDT7, NWD1, OAF, OAS1, OAS2, OAS3, OASL, OGDHL, OGFRL1, OMD, OPALIN, OPN4, OR2H2, OR7A5, OSBPL1A, OSCP1, OSTF1, OTOF, OTOGL, OTUB1, PALM2AKAP2, PAMR1, PANX2, PAPLN, PARVB, PAX5, PAX7, PBXIP1, PCARE, PCP4, PCP4L1, PDE10A, PERP, PITPNM3, PNKD, PNPLA5, POLD4, PON1, POU2AF1, PPIP5K1, PRDM5, PRRX1, PTH1R, PTHLH, PVALB, RAB11FIP5, RAB17, RAB26, RAB37, RAB40B, RALB, RANBP3L, RANGRF, RAPGEF4, RAPGEF5, RASD2, RASGRP3, RASL10B, RASL11A, RASL12, RASSF3, RASSF4, RASSF5, RBMS3, REPS2, RERGL, RHEB, RILP, RILPL2, RIN1, RINL, RORA, ROS1, RSPO4, S100A1, S100A13, S100A16, S100A6, S100B, SASH1, SBDS, SEC14L2, SEC14L5, SEC14L6, SERTAD1, SETD3, SGK2, SH2D1B, SH2D5, SH3BGR, SH3D19, SH3TC2, SHANK3, SHE, SIL1, SMOC2, SOX13, SP100, SP7, SPARCL1, SPDEF, SPOCK2, SPOCK3, SRPK3, ST6GALNAC2, ST6GALNAC6, ST8SIA6, STAC2, STEAP2, STIMATE-MUSTN1, TAF7L, TAFA4, TAMALIN, TAPBP, TAPBPL, TEF, THY1, TIAM1, TIMP3, TIPE1, TMT1A, TMT1B, TNFAIP6, TNFRSF14, TNFSF12-TNFSF13, TSC22D4, TSPYL2, TYRO3, TYROBP, UAP1L1, UGP2, UGT8, WASF3, WASL, WFDC1, WIPF1, WIPI1, WNT10A, WNT6, WNT9B, XAF1, ZBP1, ZFP57

Column: 12993_2022_191_MOESM1_ESM.xlsx-Sheet1-Unnamed_1
Caption: Genes whose expression pattern correlated with DCX, COMT, and FMR**1**  Additional file 1: Workbook S1. DCX, COMT, and FMR1 hippocampal gene correlates
Genes (1273): AADAT, AAR2, ABCF1, ACAT2, ACLY, ACTB, ACTG1, ACTR1A, ACTR5, ACVR1B, ACVR2A, ADNP, ADPRM, AFAP1, AFDN, AFG2B, AGO4, AKAP13, AKIRIN2, AKR1C1, AKT1, ALDH1L2, ALG9, ALKBH2, ALS2, AMER1, AMMECR1L, AMOTL2, ANKMY2, ANKRD10, ANKRD50, AP3M1, APAF1, APEX1, ARFGAP3, ARID1A, ARID1B, ARID2, ARIH2, ARL10, ARL4C, ARL4D, ARL9, ARMC6, ARMCX1, ARMCX5, ARMCX6, ARMH3, ASB8, ASGR1, ASXL1, ASXL3, ATAD2B, ATAT1, ATF7IP, ATRIP, AUTS2, B3GNT5, B4GALT3, B4GALT5, BACH2, BAG6, BBS9, BCL10, BCL11A, BCL11B, BCL7A, BCL9, BCLAF3, BCOR, BCORL1, BEND3, BEND5, BIVM, BLVRA, BRAP, BRD1, BRD3, BRD8, BRD9, BRME1, BRPF1, BTF3, BYSL, BZW2, C17orf100, C9orf72, CABLES2, CACFD1, CACNG4, CADM1, CAMSAP1, CAPN7, CAPRIN1, CARHSP1, CASC3, CASK, CASP2, CAVIN4, CBLB, CBX1, CBX8, CCDC112, CCDC14, CCDC174, CCDC50, CCDC71L, CCDC90B, CCDC93, CCND2, CCNG2, CCNI, CCNJ, CCSER1, CCT3, CCT7, CCT8, CD101, CD276, CD2BP2, CDC42EP3, CDCA7, CDH2, CDIN1, CDK13, CDK19, CDKAL1, CDO1, CELF1, CELSR3, CENPF, CENPH, CENPV, CEP120, CEP170, CEP57, CEP78, CEP89, CERS6, CGGBP1, CHAMP1, CHCHD3, CHD8, CHMP7, CHTOP, CKAP5, CLASP1, CNOT1, CNOT10, CNOT2, CNOT6, CNOT8, CNPPD1, CNR1, COG3, COIL, COMMD2, COP1, CORO1C, COTL1, COX15, CPSF7, CRACD, CRAMP1, CRK, CRMP1, CSE1L, CSGALNACT2, CSK, CSNK1E, CSNK1G1, CSNK2A1, CSRNP2, CSRP2, CTCF, CTR9, CTTNBP2NL, CXCR4, CYP2R1, CYTH2, DAAM1, DACT1, DBN1, DBR1, DCAF1, DCAF15, DCAF16, DCAF5, DCAF7, DCC, DCHS1, DCLRE1B, DCTN2, DCTN4, DCX, DDAH2, DDX17, DDX19B, DDX21, DDX23, DDX39A, DDX39B, DDX47, DDX5, DDX6, DEDD, DERL1, DFFB, DGUOK, DHPS, DHX15, DHX29, DHX35, DHX38, DHX57, DHX8, DHX9, DIAPH1, DIDO1, DISP3, DLG5, DNAJC18, DNAJC9, DNMT1, DOCK7, DOK4, DONSON, DPEP1, DPP3, DPYSL2, DPYSL3, DPYSL5, DRAXIN, DROSHA, DTD1, DTX4, DUSP12, DYM, DYNC1I2, DYNLT1, DYRK1A, DYRK2, EDC3, EDC4, EDRF1, EEF1A1, EEF1G, EEF2, EFL1, EFNB2, EFTUD2, EHD1, EHMT1, EHMT2, EIF2AK3, EIF2B1, EIF2S3, EIF2S3B, EIF3D, EIF3F, EIF3H, EIF3L, EIF4A1, EIF4B, EIF4E2, EIF4EBP1, EIF4EBP2, EIF4G2, ELF2, ELOA, ELP1, ELP2, EML1, EMSY, ENOX1, ENTR1, EOMES, EPC1, EPC2, EPHA3, EPHB1, EPHB2, EPM2AIP1, EPRS1, ERCC4, ERCC5, ESS2, EVC, EXO5, EXOC2, EXOC4, EXOSC10, EXOSC2, EXT2, EZH2, F2R, FAAP24, FAM107B, FAM110A, FAM110B, FAM117B, FAM131B, FAM161A, FAM161B, FAM171A2, FAM32A, FAM76B, FAM89B, FANCE, FANCG, FAT4, FBL, FBN3, FBXO30, FBXO38, FBXW8, FDXACB1, FER, FGD1, FGFBP3, FLVCR1, FNBP1L, FOXG1, FOXJ2, FOXN4, FRMD3, FRMD4A, FRMD4B, FTSJ1, FTSJ3, FUBP1, FUS, FUT4, FXR2, FXYD6-FXYD2, FZD7, G6PD, GART, GAS2L3, GATAD2B, GCNT2, GDAP1L1, GEMIN4, GEMIN5, GFOD2, GFPT1, GID8, GJC1, GLE1, GLRA2, GMEB1, GMIP, GNAI3, GNB1, GNE, GNG2, GPAT4, GPATCH1, GPC2, GPN1, GPR161, GPR173, GPSM1, GRIP1, GRM2, GRPEL2, GSE1, GSPT1, GSTA4, GTF2IRD1, GTF3C2, GTF3C4, GTPBP1, HARS2, HAS3, HAUS3, HCN3, HDAC2, HDIP1, HDX, HEATR5B, HECTD3, HMG20A, HMGB3, HMGN4, HMGXB4, HNRNPA0, HNRNPAB, HNRNPDL, HNRNPH1, HNRNPR, HNRNPUL1, HP1BP3, HSDL1, HSF2, HUNK, IDH1, IER5, IFT52, IGBP1, IGDCC3, IGFBPL1, IGLON5, IGSF3, IGSF9, IL17RD, ILF2, ILF3, ILKAP, INA, ING4, INSM1, INTS10, INTS12, INTS15, INTS4, INTS7, INTS9, IP6K2, IQGAP2, IREB2, IRF2BPL, IRGQ, ISLR2, IVNS1ABP, JMJD6, JPT1, JRK, JUP, KANSL1, KANSL2, KANSL3, KARS1, KAT6A, KAT6B, KBTBD2, KBTBD4, KCNH8, KCNRG, KCTD15, KCTD7, KDM1A, KDM2B, KDM4A, KDM4B, KDM5B, KDM6B, KHDC4, KHDRBS1, KIAA0408, KIAA1328, KIAA1549, KIDINS220, KIF26A, KLF11, KLF12, KLF7, KLF8, KLHL25, KLHL35, KLHL7, KLHL9, KMT2E, KMT5B, KRABD4, L3MBTL3, LASP1, LATS1, LBH, LCMT2, LCTL, LDAF1, LDB1, LEMD1, LEO1, LIG1, LINS1, LIPG, LMAN2L, LMBR1L, LMNB1, LONRF1, LPAR2, LPCAT1, LRCH1, LRCH2, LRIG2, LRP8, LRRC20, LRRC28, LRRC3, LRRC47, LRRC49, LRRC55, LSM14B, LSS, LYSMD1, LZIC, MACO1, MACROH2A2, MAD2L2, MAGED2, MAP4K5, MAPK6, MAPK7, MAPK8, MAPRE1, MARCKSL1, MARK1, MARK3, MB21D2, MBTD1, MCM6, MCM7, MCMBP, MCPH1, MEAK7, MED1, MED17, MED19, MED26, MED30, MEIS2, MEN1, METAP2, METTL2A, MEX3A, MEX3B, MEX3C, MFAP3, MICAL1, MIDN, MIOS, MKRN1, MLH3, MLLT11, MLLT3, MMAA, MMP11, MMP15, MN1, MORC2, MPP3, MPZL1, MRPS16, MSANTD2, MSANTD3, MSL1, MSL2, MTA2, MTCL3, MTHFD1L, MTMR3, MTMR4, MTRFR, MTSS1, MYCN, N4BP1, N4BP2, NAA40, NACA2, NARS2, NBAS, NBPF1, NCAM1, NCBP1, NCBP2, NCBP3, NCK2, NCKAP5, NCOA3, NCOA5, NEDD4L, NEK1, NEO1, NETO2, NEUROD2, NEXMIF, NFIA, NFIB, NFIL3, NFIX, NFRKB, NFX1, NFXL1, NFYA, NFYC, NGFR, NHLH1, NKAIN1, NKAPD1, NKIRAS2, NLN, NME6, NMT2, NNAT, NOA1, NOL11, NONO, NOP2, NOP9, NREP, NRF1, NSD2, NSD3, NSFL1C, NSG1, NT5C2, NT5DC2, NTAQ1, NUDT10, NUDT11, NUP153, NUP155, NUP160, NUP188, NUP205, NUP62, NUP85, NUP88, NUP93, NUSAP1, NVL, OBI1, OCIAD2, ODC1, OGFOD1, OGT, OPHN1, OSBPL11, OSGEPL1, OXSR1, PA2G4, PABPC1, PABPC3, PAFAH1B3, PAG1, PAK2, PAK5, PALB2, PANX1, PAPOLG, PARP16, PATZ1, PAXIP1, PBRM1, PBX1, PCBP2, PCDHB12, PCDHB14, PCDHB2, PCDHB8, PCDHB9, PCF11, PCGF3, PCMTD2, PCNX4, PDCD11, PDCL, PDE7A, PDE9A, PDIK1L, PGBD1, PGD, PHC1, PHF13, PHF2, PHF20, PHF21A, PHF21B, PIK3C2B, PIK3R3, PJA1, PKNOX1, PLEKHG2, PLPP5, PLPP6, PLXNA2, PNPLA3, POC5, POGK, POGZ, POLB, POLG2, POLR1A, POLR1B, POLR1E, POLR2B, POLR2D, POLR3A, POLR3B, POLR3C, POLR3D, POP1, PPIP5K2, PPM1G, PPP1R18, PPP2R3A, PPP2R5E, PPP4R1, PPRC1, PRCC, PRDM10, PRKAB2, PRKAR2A, PRKX, PRMT1, PRMT7, PROKR2, PRPF6, PRPSAP2, PRR14L, PRR19, PRR3, PRRC1, PRUNE1, PSMB7, PSMC1, PSMD11, PSMD13, PSMD3, PSME3IP1, PSMG4, PSPC1, PTBP2, PTOV1, PTPN9, PTPRS, PTX3, PUS7L, PWP1, PXYLP1, PYGO1, QRICH1, R3HCC1L, RAB2B, RAB33A, RAB35, RACK1, RAD1, RAD18, RAE1, RAF1, RALGAPA2, RALGPS1, RARS2, RASA1, RBFA, RBFOX2, RBM12, RBM14-RBM4, RBM3, RBM4, RBM45, RBM4B, RBMX, RBMXL1, RC3H2, RCBTB2, RCOR1, REC8, REEP1, REPS1, RESF1, REV1, REXO4, REXO5, RFC2, RFX7, RHNO1, RINT1, RIOK1, RIOX1, RNASEH2A, RNF122, RNF144A, RNF145, RNF19B, RNF20, RNF24, RNF34, RNF38, RNF40, RNGTT, RPIA, RPL10, RPL22, RPL37, RPL4, RPL5, RPRD2, RPS11, RPS4X, RPS8, RPUSD4, RRM1, RRN3, RRP1B, RSPRY1, RTF1, RTL6, RUFY2, RUNX1T1, RUSC1, RUVBL1, SAAL1, SAFB, SAP130, SART3, SAYSD1, SBK1, SCAF8, SCAND3, SCML2, SCRT2, SCUBE1, SDHAF2, SEC16A, SEC24C, SECISBP2, SEL1L3, SEMA3A, SEMA3C, SEMA4C, SENP1, SENP3, SENP7, SEPTIN11, SESTD1, SETBP1, SETDB1, SEZ6, SF1, SF3A2, SF3B3, SF3B4, SFMBT1, SFPQ, SGF29, SH3PXD2B, SHB, SHF, SIAH1, SIMC1, SIN3A, SIRT1, SLA, SLAIN2, SLC25A51, SLC37A3, SLC39A6, SLC44A5, SLC7A6, SLC7A6OS, SLCO5A1, SMAD1, SMAD2, SMAD4, SMARCA4, SMARCAD1, SMARCB1, SMARCD1, SMC3, SMG8, SMTNL1, SNCAIP, SNIP1, SNRPE, SNX12, SNX29, SNX7, SOWAHC, SOX11, SOX12, SOX4, SP4, SPATS2, SPECC1L, SPPL3, SPSB4, SQLE, SRC, SRGAP1, SRP72, SRR, SRRM4, SRRM5, SS18L1, SSH2, SSRP1, ST6GAL2, ST7, ST8SIA2, ST8SIA4, STAG1, STAU1, STK38, STMN1, STRIP1, STX2, STX6, SUFU, SUPT16H, SUPT20H, SUPV3L1, SVBP, SWT1, TAF1A, TAF2, TAF5L, TBC1D14, TBC1D31, TBCCD1, TBP, TBR1, TCEANC, TCF19, TCF4, TCP1, TDG, TDRD3, TENT4A, TERF2, TEX10, TFAP2C, TGFBRAP1, TGS1, THBS1, THG1L, THRAP3, THUMPD3, TIA1, TIAM2, TIGD1, TIGD3, TIGD7, TINF2, TLK2, TMEM131L, TMEM169, TMEM213, TMEM81, TMSB15A, TMSB15B, TMTC4, TNKS, TNPO3, TOE1, TOP2A, TOP2B, TOP3A, TOP6BL, TOPBP1, TOPORS, TOX3, TP53I11, TPGS2, TRA2A, TRA2B, TRAFD1, TRIM13, TRIM16, TRIM24, TRIM26, TRIM27, TRIM28, TRIP13, TRIP4, TRNAU1AP, TRPC4AP, TSG101, TSPAN18, TSPAN2, TSR1, TSSK2, TSTD2, TTC27, TTC28, TTI1, TTI2, TTLL1, TTLL12, TUBA1A, TUBA1C, TUBB, TUBB2B, TUBB3, TUBGCP2, TUBGCP4, TUFT1, TUG1, TUT4, TWNK, TXNRD1, U2AF2, U2SURP, UBA1, UBE2I, UBE2L6, UBFD1, UBIAD1, UBQLN4, UBR5, UBTD2, UBTF, UBXN2B, UBXN7, UGGT1, UHRF2, UIMC1, ULBP3, UQCC5, USF1, USP10, USP13, USP22, USP3, USP42, USP49, USPL1, UTP14A, UTP25, UTP4, UTP6, VANGL2, VARS1, VASH1, VASH2, VAT1, VAV2, VCAN, VCF1, VCP, VEZF1, VIPAS39, VMA12, VOPP1, VPS16, VPS37B, VPS37D, VPS72, WDCP, WDR20, WDR3, WDR33, WDR46, WDR48, WDR5, WDR70, WDR82, WNK3, WTAP, XPO5, XPR1, XRCC5, XRN2, XXYLT1, YBX1, YPEL1, YTHDC1, YTHDF2, YWHAQ, ZBED4, ZBED5, ZBTB12, ZBTB14, ZBTB18, ZBTB2, ZBTB24, ZBTB34, ZBTB35, ZBTB49, ZBTB5, ZBTB6, ZBTB8A, ZC2HC1A, ZC3H6, ZC3HC1, ZC4H2, ZCCHC14, ZCCHC8, ZEB2, ZFAT, ZFP14, ZFP28, ZFP30, ZFP37, ZFP62, ZFP64, ZFP69, ZFP69B, ZFP82, ZFP90, ZFTA, ZFYVE1, ZIK1, ZKSCAN2, ZKSCAN3, ZKSCAN4, ZKSCAN5, ZKSCAN7, ZMIZ1, ZNF10, ZNF112, ZNF124, ZNF132, ZNF134, ZNF136, ZNF14, ZNF140, ZNF157, ZNF16, ZNF17, ZNF182, ZNF195, ZNF197, ZNF202, ZNF211, ZNF230, ZNF232, ZNF239, ZNF248, ZNF250, ZNF251, ZNF253, ZNF256, ZNF263, ZNF264, ZNF266, ZNF28, ZNF280C, ZNF280D, ZNF282, ZNF284, ZNF286A, ZNF292, ZNF3, ZNF30, ZNF300, ZNF304, ZNF311, ZNF317, ZNF319, ZNF320, ZNF333, ZNF334, ZNF33A, ZNF33B, ZNF34, ZNF345, ZNF346, ZNF35, ZNF350, ZNF354A, ZNF354B, ZNF354C, ZNF398, ZNF416, ZNF419, ZNF430, ZNF436, ZNF439, ZNF445, ZNF45, ZNF454, ZNF461, ZNF462, ZNF468, ZNF48, ZNF480, ZNF485, ZNF486, ZNF490, ZNF491, ZNF496, ZNF501, ZNF502, ZNF506, ZNF510, ZNF512, ZNF518B, ZNF525, ZNF526, ZNF527, ZNF530, ZNF532, ZNF543, ZNF548, ZNF549, ZNF550, ZNF551, ZNF555, ZNF558, ZNF559, ZNF561, ZNF562, ZNF568, ZNF573, ZNF574, ZNF578, ZNF583, ZNF586, ZNF589, ZNF599, ZNF605, ZNF606, ZNF607, ZNF608, ZNF609, ZNF611, ZNF616, ZNF620, ZNF623, ZNF624, ZNF627, ZNF630, ZNF639, ZNF641, ZNF669, ZNF671, ZNF674, ZNF677, ZNF682, ZNF689, ZNF697, ZNF699, ZNF7, ZNF700, ZNF704, ZNF709, ZNF71, ZNF711, ZNF714, ZNF737, ZNF74, ZNF746, ZNF749, ZNF75D, ZNF761, ZNF764, ZNF765, ZNF766, ZNF772, ZNF776, ZNF786, ZNF79, ZNF791, ZNF792, ZNF821, ZNF835, ZNF836, ZNF84, ZNF845, ZNF879, ZNF892, ZNF93, ZNRF1, ZPR1, ZRANB1, ZSCAN12, ZSCAN16, ZSCAN2, ZSCAN21, ZSCAN26, ZSCAN9, ZSWIM4, ZSWIM5, ZSWIM6, ZWILCH, ZXDA, ZXDB, ZXDC, ZZZ3
